Paper: PMC8172288
Source: Rummagene, which extracts columns of genes from supplementary tables. Genes are given as human symbols even where the study used another organism, and not in the table's order.

Column: SCI2021-5539962.nxml--Gene
Caption: Takara and RiboBio, and the primer sequences used for this experiment are shown in **Table 1**  Primer sequences used for real-time PCRGAPDHIL-20IL-20RBRANKRANKLOPG
Genes (5): TNFRSF11A, TNFRSF11B, GAPDH, TNFSF11, IL20RB
